Source: Rummagene, which extracts columns of genes from supplementary tables. Genes are given as human symbols even where the study used another organism, and not in the table's order.

Genes (10): ARIH1 ATP6V0A2 DPYSL2 HIRIP3 NEB PARN RMND5A SMARCD1 UBC UBFD1
Column: mmr-16-04-4038.nxml--Gene
Caption: nodes, and is presented in Fig. 4. The top 20 nodes are presented in **Table III**  Top 20 nodes in the PPI networkPNKDCSH1GALNT14APPELAVL1NRF1ANGPTL1CALM1HSPH1IQCB1

Genes (10): ANGPTL1 APP CALM1 CSH1 ELAVL1 GALNT14 HSPH1 IQCB1 NRF1 PNKD
Column: mmr-16-04-4038.nxml--Gene_1
Caption: nodes, and is presented in Fig. 4. The top 20 nodes are presented in **Table III**  Top 20 nodes in the PPI networkPNKDCSH1GALNT14APPELAVL1NRF1ANGPTL1CALM1HSPH1IQCB1

Paper: PMC5646985
